Paper: PMC7388219
Source: Rummagene, which extracts columns of genes from supplementary tables. Genes are given as human symbols even where the study used another organism, and not in the table's order.

Column: 12920_2020_Article_739.nxml--Gene
Caption: a method that can be used to enrich cDNA libraries for specific genes (Fig. **1**)  List of genes included in the Archer™ FusionPlex™ Heme Panel version 1 and examples of rearrangements that can be detectedABL1 and BCRALKCBFBFGFR1JAK2 (5′ and 3′)KMT2A (MLL) (5′ and 3′)MECOM (EVI1)MKL1 and RBM15NOTCHNUP214PDGFRAPDGFRBPICALMRARARUNX1RUNX1T1TAL1TCF3
Genes (12): RARA TCF3 RUNX1 CBFB ALK PDGFRA FGFR1 PICALM RUNX1T1 TAL1 NUP214 PDGFRB
